Paper: PMC9699758
Source: Rummagene, which extracts columns of genes from supplementary tables. Genes are given as human symbols even where the study used another organism, and not in the table's order.

Column: aging-14-204382.pdf-0-Primer
Genes (7): BGLAP, CALCR, RUNX2, SOST, TNFRSF11B, TNFSF11, TRAP
